Paper: PMC7880379
Gene lists read by software from the paper's tables and supplementary files (Rummagene). Names were converted to human gene symbols, whatever the organism studied; row order is not kept.

Column: aging-13-202285-s003.xlsx-DElncRNA_target-FEZF1
Caption: 2.0 database and identified 237 target genes, which had 40 overlapping genes with DEmRNAs (**Supplementary Table 2**)
Genes (198): CEMIP, GLI2, CSF2RB, OASL, FARP2, ABCC1, CPM, MXRA5, AMDHD1, ARID4A, EDDM13, NMNAT2, FABP4, COXFA4L2, SMAD7, ITGAM, RHOU, NFATC2, RUNX3, TNFRSF10B, PDZK1IP1, LIPH, EPS8, RPTN, SNAI2, PTPN21, TM7SF3, SMKR1, PYDC1, CACNA1C, SLC6A14, MYC, DSC1, PARP1, ACOT4, GPAT3, FAM216A, C5orf46, VEGFA, ASNS, F12, CCDC3, VSIG10L, NUF2, CDKN2B, ADAMTS5, PITX1, KCTD11, CASP9, LAMC2, FAS, CDH1, SOX2, SORT1, TGFB1, LAMB3, SLC39A2, CRNN, ANGPT2, KLF2, MSMB, COTL1, CDK4, KRT10, AKT1, QKI, MCRIP2, HOMER2, NANOG, MRGPRX3, ELF5, CRYAB, MYH14, CCND1, KRT2, PDCD4, CD36, MMP9, RB1, WIF1, CCNE1, PTEN, PGLYRP3, TGFBI, HNRNPA2B1, SPTSSB, TBC1D24, MMP1, KRT19, SFTA2, HYAL4, CDH2, NTRK3, NEB, CDKN2A, EPCAM, CAV1, PTGER3, NUPR1, CDKN1A, TMEM258, EZH2, KRT77, ACER1, FLVCR1, SMIM5, CAMK1D, DEPDC7, TGM5, ECI1, SLC46A2, NPM3, SETD2, SIRT1, MAPK8, ABCC2, CTH, BCS1L, TIPIN, MMP3, RBM38, AFAP1, RRM2B, KRT1, VAMP3, FRY, COL5A1, KANK4, GCNT3, LMTK3, TWIST1, IL22RA1, PLBD1, FHDC1, SMAD2, CARD8, CRISPLD2, FNIP2, NES, ADORA2B, HOXA5, KRT9, FA2H, DLX5, SNAI1, LYNX1, AR, GPRIN2, PLXDC2, BCL2, MSX2, LY96, KRT4, ZEB1, KCNE1, CD82, COL22A1, IL38, BAX, PM20D2, ZBTB7C, VIM, GPX2, NDUFAF4, PLA2G2F, CYP4F22, MYRFL, RDH12, MMP2, FETUB, EMX2, ARL5A, TP53, PADI1, EPB41L3, NDRG4, FGD2, ERBB2, NEFM, ITPKB, HIF1A, FASN, UPK1A, ZNF662, AADACL2, CASP3, ADIPOR1, ABCB1, KIR2DL3, ELOVL4, PALD1, ALDOC, TINCR, KDM1A, DNMT1, CCL27, GNA14, TJP1

Column: aging-13-202285-s003.xlsx-DEmRNA-Supplementary_Table_2_Differential_lncRNA_and_its_target_genes
Caption: 2.0 database and identified 237 target genes, which had 40 overlapping genes with DEmRNAs (**Supplementary Table 2**)
Genes (1785): PYY, VCX3A, CIDEC, RCOR2, MAD2L1, VEGFD, SACK1D, DTL, ANGPT1, COL2A1, HS6ST3, FGF5, DMBX1, TMEM255A, IGF1, MAS1L, FAM181A, TK1, KCNJ10, APOBEC3B, ARL14, ODAD3, STRA8, ITIH1, PLK1, ZIC5, ADH4, GABRD, ANLN, RNFT2, PPP1R12B, H1-6, ALPG, GYS2, CNKSR2, NUAK2, GPBAR1, TMEM145, FEZF1, SGCG, BMP3, IGFL2, RUFY4, MUC5AC, PDX1, HAO1, H1-2, ASPA, PALMD, PLPP4, CD1A, KIF14, SPOCK3, PROK1, MNX1, AOC3, CRISP1, KRT2, CST2, CLEC2A, KCNK16, VSTM2L, TFR2, ACKR5, PMCH, MUC13, FBXO43, CYP2B6, PTPRN, PPP1R14A, CHL1, C11orf86, ZSWIM2, NTSR1, PTN, TBR1, ATP1A2, XAGE3, FABP4, REG4, APOA1, NRG1, CDC25A, PLAC1, TEDC2, MATN3, PYDC1, CAPSL, KRTAP5-2, VWF, TIGIT, CXCL13, GPR19, TMEM151A, KIRREL2, TMEM215, SPAG6, COL1A1, PRR11, SLC22A24, SSTR2, DNASE1L2, CEP55, KRT31, SLC17A7, GNG11, BHMT2, DNAJC12, E2F1, SRD5A2, TLX1, MSLN, ATF3, KRTAP4-1, LAMP5, MYOC, FTHL17, CSN1S1, FGFR3, SCN3A, MFAP4, IL12B, PROZ, SIM2, ZIC1, HLF, AMZ1, IL4I1, CDCA8, NPW, AGR2, MYH11, AKAP12, KCNK15, PYGM, WDR38, SHISA3, PF4, KLHL29, CDC25C, PROC, CCL7, PAX1, LRRC3B, SEZ6, MKRN3, CLCA4, LGALS12, TCHHL1, ABCA6, CDKN1C, TMEM179, VIT, NCAN, SACK1A, IL36RN, SHE, FOXP3, DUXA, DRP2, E2F8, SIX2, MMP9, C4orf51, CCNB1, CNTNAP3, CTNNA2, RUMY1, SEMA3G, NOTUM, GREP1, SPC25, BMX, H4C5, MAP1LC3C, FCRL4, HMX3, MCM10, ECRG4, SYNGR3, ITPKA, CLMP, SPHKAP, UBE2S, CCL21, MGAT5B, MND1, SERPINA12, CNN1, C12orf56, SEZ6L, ADH1C, GPR158, BPIFA2, ASIC5, ADGRG4, KCNF1, GABRG2, PI16, AK5, LPL, DLX6, COL11A1, GFRA2, CENPE, ADH1A, UMODL1, DMRT1, CYP2A13, VRTN, DMRTC2, MT1M, TNFRSF18, SYNGR4, GABRE, TMEM100, ADAMTS1, SLC5A5, VCX, GSDMC, OR52E8, CDH18, MYH1, CWH43, ITIH5, CATSPERQ, CARTPT, LRRN4CL, MRGPRX3, CDC6, DTX1, HOXB1, JAM2, BRINP3, TNNT3, ASCL1, IGF2BP1, TUBB3, KPRP, CYP26B1, ARNT2, PHYHIP, GP2, GJB2, PDE2A, KIF23, SPPL2C, FGF1, DEPDC1B, PTK6, H2AC17, NNAT, SCN2A, DPT, ABCB11, TNNT1, LVRN, AURKA, MCIDAS, FGF21, TMEM132A, KNL1, CALB2, ABI3BP, COL6A5, SOX3, IGFALS, SRMS, ELANE, KLHDC7B, LRRIQ4, HOXB9, CXCL17, SPACA4, ESPL1, OR56A3, PDLIM3, HAS1, PLSCR4, BMPER, MYLK, IL17B, FOXM1, CCNB2, PRKAR2B, ROS1, FAM47E-STBD1, CRYBG2, CCDC185, KLF4, CHGA, TFF1, TCF24, SLIT3, BICDL1, FOXD4L1, FHL5, CLEC3A, CTAG2, SLC16A7, PLXNA4, DMD, CDK5R2, FAM228A, TP53AIP1, H2AC13, PAQR4, MMP3, LRRC70, IL17C, BEND2, RELN, PGLYRP4, STAB2, FGF4, LHX3, MFAP2, SLC2A4, SCRT1, MAGEA4, WDR62, ELAVL2, MEOX1, POSTN, AKR1C2, ZDHHC22, PSG9, DLL3, GFY, CHGB, SLCO5A1, MRGPRX2, UBE2C, STMND1, TPX2, HBA2, P2RY12, PRLH, EEF1A2, LRFN2, HOXC10, P4HA3, THRSP, LIN28A, H2AC21, CFAP99, DLX2, HORMAD1, MYOM2, SYT5, GBP5, HEPACAM, BRIP1, CYP3A4, GABBR2, AARD, RHOXF1, H2AC4, C2CD4B, CRACD, LRRC73, GFAP, GABRA3, HOXA2, PDE3B, GPIHBP1, LRRC31, PIMREG, SMYD1, ALX4, TMEM270, CIB3, BUB1, NBPF4, IGFBP6, GOLGA8M, NEURL1, MIOX, NKX2-2, COL22A1, PLA2G2F, COL9A1, BIRC5, MAGEA3, ULBP1, ANGPTL5, MTURN, PGA5, HMX2, CLPSL1, JPH3, OPRPN, KIAA0408, IL33, ATP1A3, CNTNAP2, KREMEN2, PACSIN1, GBX2, SALL3, RUMY3, KRT35, UNC13A, CCDC178, ADRA1A, ADIPOQ, PDZD2, ZWINT, KRT37, HTR3A, MAMDC2, KRTAP5-6, CMA1, SYN2, CCDC85A, CYSRT1, RIMS4, GAL3ST2, C14orf180, KIF4B, PAX2, STON1-GTF2A1L, TEX19, MOGAT1, NAT1, CST1, PER1, NDST4, UNC93A, DCD, SMIM45, MASP1, BMPR1B, ACTN2, GHR, DES, SAA2-SAA4, TLCD1, TMEM178A, FABP6, AKAIN1, ACAN, TMEM82, HTR1E, NCAPH, TSPAN7, ISG15, SIX3, TMEM132C, PAK5, DGAT2, CHRNA6, PIF1, TNMD, MAGEB1, CTXN1, TNFRSF9, SUSD3, PLA2G4D, RGS8, CACNG6, AGR3, HTR2A, TRIML2, CYP1A2, LBX1, CNTFR, PENK, NCAPG, SYNDIG1, SLC22A12, MMRN1, DHRS7C, MRAS, SAMD5, E2F2, OTC, UTS2B, SULT1C3, KIAA0319, PPDPFL, GSN, GOLGA8G, ALAS2, GARIN1B, MYOM1, CHRNA9, SPIB, CAMK2N2, TACR1, CCKBR, SCN2B, GDPD2, KCNE1, SLC5A8, LHFPL5, H2AC12, IGSF23, LAG3, PTGFR, SCUBE3, PGAP4, DLGAP5, SLC27A6, H2AC25, GFRAL, ADRB2, DIPK2B, OR8G3, HTN1, RAET1L, AKR7A3, XAGE2, H2BC12, DBX2, DNAAF3, E2F7, TMC2, PTTG1, GABRA5, MOCS1, DEPP1, CPM, ANXA1, SLC30A8, TMPRSS4, ALDH1A1, H3C10, GATA5, CXCR5, KRT3, SGO1, CLEC5A, RYR3, HOXC12, NXPH4, MEDAG, MUC19, CCR8, DYDC2, EFNA2, ZIC2, ILDR2, SGK2, DLX4, IVL, PIK3C2G, SPC24, CNTNAP3B, NELL2, HAPLN1, ZBBX, PROKR1, GALNT15, SBK2, MROH6, HPN, LHFPL6, C6orf118, SYT4, VAX1, DSPP, CLDN8, SMC1B, GAD1, SPTSSB, MUC21, LRRC53, ISX, FOXG1, COL17A1, CST9L, TPSG1, TUBB4A, GCGR, ADAM33, SHCBP1, H2AP, S100A14, CCL14, CFL2, MT3, TGFBR2, NPR3, CDH7, APCDD1, MICU3, SYNE3, NKX2-5, RMI2, PGLYRP3, TERT, EME1, NRN1, KRT75, C1orf167, TDO2, SLC16A12, GARIN5B, MTFR2, PAGE1, SLC8A2, H4C14, OR5P2, OLR1, SYT1, LMOD1, MMP11, CPNE7, TLCD3B, SSTR1, UTS2, VSTM2A, EDNRB, TRPM5, SPMIP5, NETO1, FAM163B, CFAP276, IFNL3, RERGL, GNG13, HMCN2, PEX5L, KISS1, ADAMTS5, VIL1, SBSN, H3C8, GINS1, CGA, POTEC, DNASE1L3, TUBA3C, CD34, TCF21, LCN12, FOSB, STX11, GPD1, SPTBN1, TICRR, ALPK3, SERPINA9, CPA6, LHCGR, ZBTB16, TEX26, ART3, SOX17, ACSM2B, SCN3B, LGALS9C, NR3C2, CALHM1, H2AC20, SHISA8, GRIN2D, H4C8, DOCK11, KLHL1, PRR36, IGFBP1, NUSAP1, INHBA, IFNL2, KIF26B, SCN1A, SERPINB7, TP63, CALML5, CYP1A1, CCL24, EN1, CREB5, ISL2, EZH2, S100B, NMRK2, CRHBP, WFDC6, CELSR3, NPR1, EMX1, SYT9, IGFL3, CFAP107, DKK1, NSG1, SPINK4, HAGHL, CFD, ALPP, ERICH4, DPP6, TRIM15, CFB, FREM1, HPD, ESM1, LHX2, FAM135B, MAFA, EPO, DACT2, H2BC13, SLC6A4, TROAP, H1-3, VGF, COX7B2, CD177, ELFN2, TUBA4B, MLXIPL, INSM1, KPNA7, EBF3, KRT20, MUC5B, FOS, CYP21A2, HOXA5, ESCO2, AQP7, GPRC5A, H2AC8, CFAP20DC, FIMP1, RIIAD1, NRG2, GPAM, SOD3, ANK2, PLIN1, GRM8, WDR86, SPRY2, ANKRD30B, CCDC60, NWD2, CPA2, ACSL1, NEK2, C19orf33, TPRN, SLC18A1, MAOA, KCNH2, DISP3, RTBDN, CDO1, FAM111B, NEUROD1, INSYN2A, FN1, EPHB1, AMER2, H2BC14, PRDM13, NUPR2, CCDC69, CDCA2, HMGB3, H3C13, APOBEC4, HAS3, ABCC9, SLC22A31, B4GALNT2, LMNB1, OTOG, ZPLD1, H3C12, SLC7A14, ECM2, NPBWR1, CST6, LRRC24, SYN1, FGD3, PROX1, KIF1A, SDS, PPP1R1A, CSAG1, MAS1, LCN1, CKMT2, CXCL10, GPR139, ABCB1, SAA4, CIMAP1C, ANKRD53, C6, GSTA3, PARD6B, COL25A1, CCNP, PEAR1, C1orf185, S1PR1, CD300LG, SOX2, OLIG2, GRIN2B, DIAPH3, OTP, MALRD1, GABRA4, PAMR1, NEU4, DQX1, CYP2A6, ASPNAT, RNF150, SAMD11, UPK1A, TEX15, SBK1, APOC3, DDN, TLX2, NXNL1, TACR3, FAM162B, GPHA2, BFSP2, PRSS1, NR4A3, MAST1, MYOG, BBOX1, PRDX1, PRSS56, RAMP1, CX3CL1, S100G, DCAF4L2, ADH1B, CIDEA, SQLE, PRG4, GDF10, GNAL, RXRG, CLDN6, IHO1, LYPD8, LYVE1, APLP1, ALDH1A2, MAGEA12, ADRB3, RIPPLY3, KIFC2, KCNG3, FAM107A, TRARG1, SLC7A10, IQSEC3, IGFBPL1, NKAIN1, ISM1, HOXD12, AMER3, HSPB7, ASF1B, COL6A6, GNAI1, BCAS4, TGFBR3, HOXA4, STXBP5L, PLIN4, CLSPN, GRIA2, GGTA1, KLHL33, GTSE1, SPMIP8, CACHD1, AKAP19, CABP1, CRB2, H2BC18, HBM, EBF1, HJURP, LRRC38, NCCRP1, FAM149A, IL17D, AKR1C3, SPANXC, ACSM2A, ITM2A, KCNJ16, CA9, ITLN2, HUS1B, KRTAP3-1, BMP2, CKAP2L, RAX, TESMIN, BPIFB1, PRSS33, CSTL1, CTXN2, SNCB, TRHDE, TRPM3, TSLP, GALR1, HSPB6, PREX2, DOK7, EXO1, CEACAM6, CHST9, GLDC, ERMN, PRELP, LMX1A, CBLN2, NXPH1, COX6A2, PGK2, MUC2, KLF15, HOXC13, TF, CPED1, RSPO3, IL17REL, PID1, CASP14, PAH, PPM1E, SH3D19, LINGO1, GARIN4, CAVIN2, LEPR, DRC7, PKHD1L1, FRMD1, CKS2, CRABP2, RHPN1, SMKR1, CFAP47, NTNG1, CPB1, PALM2AKAP2, DHRS2, ATOH8, PPBP, P2RX6, KIFC1, CNIH2, EZHIP, SGCZ, ANGPTL7, KIF18A, RAD51, FAM13C, TMEFF2, AVPR2, CDCA3, OPRD1, UCN3, BPIFB6, H4C2, LGSN, C10orf67, KIF20A, H4C11, CDH12, CCDC3, AKAP14, PMP2, MEOX2, H3C2, SORBS1, CA3, MAPK8IP2, COMP, TSHZ2, MMP13, OVCH2, RNASE10, CST4, ASPM, SEL1L2, TBX15, GPLD1, RBMS3, SERTM1, RAX2, GHRH, SLC24A2, RAD21L1, KCNA4, CDKN2A, TNR, ORC6, GLYAT, CDH20, BGN, ORM2, MYT1, G0S2, IL21, ACO1, TRDN, PSORS1C2, PADI3, ZNF716, MMD, GATA4, DMRT2, CSRNP3, SLC7A3, ONECUT2, SLCO1C1, PAX7, SLC24A5, ZP4, ABCA9, RGS6, GYG2, MCAM, KIF11, FBXL16, CDC20B, CADPS, SCN9A, GABRG1, EBF2, LEF1, NTRK2, CYP2F1, CDC45, HOXA6, RAD54L, ZIC3, CA4, OIP5, EPB42, NUF2, TSPAN1, F10, EDN3, SVEP1, FMO2, TGFBR3L, JPH2, H2AC14, XPNPEP2, KCNK9, HS3ST4, GABRA1, TLX3, NPHS1, MINAR2, BPIFA1, CILP2, RDM1, LHX9, LIPE, TMEM92, GLDN, HTR4, ITIH2, GPR17, SPP1, CLDN11, ORC1, MAGEC1, INA, MMP27, VIP, RAD51AP1, NKX3-2, PAPPA2, ZG16B, NAALAD2, ASCL2, KLB, LIFR, BRSK2, GINS2, HOXC11, TMEM171, CDSN, PYCR1, IQGAP3, ERVV-2, INSYN2B, SLC6A19, SLC7A13, SAPCD2, SLC7A11, NKX6-1, DEFB126, HHIPL2, MAGEA6, CRCT1, ENAM, CADM3, CETP, COL10A1, TRIM72, CBY2, MMP12, TH, NBPF6, KCNJ18, ERVV-1, CDT1, CLEC6A, CFAP45, GIPC2, MEIKIN, TUBA3E, AOC1, GPRIN1, SYNPO2, BMP8A, GTSF1L, HSH2D, OR2B6, F12, KCNIP2, CASQ2, ADAMDEC1, ITGA7, FMR1NB, TAS1R3, PDE11A, NSG2, SCARA5, KLHL31, SCT, CFHR4, ADGRL3, GLYATL3, CCL23, SOX11, ENTPD8, CCDC196, SORCS3, KCNG1, ASZ1, KPNA2, FAM25A, KCNB1, PCDH9, RUMY4, CD19, FSIP1, PBK, CYP2A7, KRT38, CAV3, SPAG5, PKMYT1, DMGDH, FOXD1, AQP1, NELL1, GKN1, DEGS2, H4C12, OR2B11, UHRF1, FGFBP2, KLHL38, FBXO40, LRRC15, FAM180B, ADGRD2, C1QTNF6, KRTAP13-4, PRR27, MMP10, ADCYAP1R1, C4BPA, MME, CCDC175, ADAM18, CENPF, CAPZA3, FSD1, TOP2A, DDR2, MELK, SNTN, EGR3, CCDC141, CPLX2, NIPSNAP3B, LEP, PGLYRP2, RET, CAV2, FCRLB, C1QTNF9, H4C13, KLK4, HTR1D, TMEM37, TXNIP, KCNJ4, ADAMTS19, ACP7, MAB21L4, REG1A, EDN2, AOX1, MYH6, TECTB, TWIST2, SCN4A, H3C7, GAL, GPX3, PRSS41, MT1H, PVALB, CLDN5, CCNO, IFNL1, POLQ, AADAC, SRPX, MAPK10, TNIP3, CALY, NEIL3, SAA2, CCN4, USP44, C6orf58, CLEC4G, CENPA, MYLK2, CCL11, OR2L3, OR2L13, MYBL2, CCNA2, PNLIPRP2, ZFP36, SALL4, DUSP1, MIEN1, S100A7, IBSP, KLHL4, IGF2BP3, RAB26, H2BC5, MAGEB2, UBE2T, TCL1A, ANKRD22, OR10A3, ADGRF4, CACNG4, CST9, IL21R, DMRTA2, SLURP1, FXYD1, LDB2, CAPS, FADS6, ABCA8, NKX2-3, TIMP4, CES1, PCSK1N, ACADL, HHATL, HASPIN, CHST6, CCL16, RTKN2, H2BC11, H2AC11, TEX13B, ZMAT4, SAA1, SPANXB1, HSPB2, SCX, GPR50, CLGN, NICOL1, CXCL9, MEX3A, H3C4, LYPD1, WT1, POC1A, DDX53, LYZL2, AADACL3, NMUR1, SCN5A, UGT2B28, CSMD3, LHX1, TNXB, CCNE2, DCAF8L2, GPR37L1, SPX, SCN4B, EPHA8, HES6, SLC1A6, LRRC46, OLFM3, CD80, PIGR, DPRX, MISP, CDH2, LRTM2, ERCC6L, RRM2, MYZAP, SKA1, PDK4, BCAS1, H2AC7, BTNL9, NDRG2, CHRNA4, KIT, TYMS, H1-1, C1QTNF7, KRT81, TCEAL7, CACNG1, H3C3, RHBG, JPT1, SOHLH1, EPYC, CIMIP1, UNC13C, PGM5, BUB1B, AURKB, GNG4, CEACAM5, LILRB5, COX6C, PLCZ1, H2AC19, CST5, ZAN, PRC1, KCNE4, OTX1, GLP2R, SCRT2, IFNB1, OASL, FZD4, NKAPL, RNF186, OR2B2, KCNMB1, EPN3, LGI4, ZFP42, SLCO1A2, KLF14, PAK3, HSD17B13, PNLIP, A2ML1, H4C1, PLPPR5, AMPD1, AKAP6, TRH, MATN2, CSF3, MUC1, DLGAP2, MAGEA1, H2BC3, COX7A1, NMU, LY6H, RNASE7, SPEF1, DMP1, STIL, GMNC, STARD9, DSC1, PAGE2, ADAMTS20, TMEM252, FAM89A, PRR35, H4C4, TMOD1, ARHGAP20, AGMO, TONSL, KY, H3C11, ACACB, ENTREP1, CHRDL1, TMEM220, ARMC3, FCAMR, CDK1, MAPK15, CPA1, TPTE, GNG3, SSTR5, CENPI, KIF18B, FAM216B, PAGE2B, PITX1, ROBO2, EGR2, TBX10, URAD, RPE65, SP8, DPEP1, PCOLCE2, CLDN19, SKA3, CAT, CT45A10, NLGN1, PLCXD3, B3GALT1, LRRN3, TRIP13, FOXH1, GPRASP1, OR1F1, FEZF2, FAM13A, DCT, F7, AMH, ENPP2, DAZL, ZNF695, TBX20, ELAVL3, CORO2B, HSD11B1, TCEAL6, RXFP3, C4orf50, ADGRD1, NTMT2, CAPN11, ANKRD29, GPR26, TYRO3, ABCD2, PLEKHD1, SEMA3D, PAFAH1B3, R3HDML, HCAR3, MTCL3, CSMD2, CAPN9, ACSM5, PIERCE1, HIF3A, GNAT3, MRGPRF, PRR15, SLC19A3, PTGIS, GDF15, ADAM8, C7orf33, ITLN1, FBN2, ABRA, JAKMIP1, GJA3, HMMR, BEX1, UNC5A, NPY2R, SPRR2F, SCTR, DLX5, TRPM1, RASSF9, F2, HS3ST5, ETV7, ASCL4, KCNH6, CD209, KLHL13, MMP1, KIF4A, GSTM5, HPSE2, CLIC5, PNCK, CCL20, DPYSL5, EIF4E1B, KIF15, S100P, MYOCD, AJM1, PCSK1, C10orf90, CCNE1, SLC26A9, AKR1C1, SLC29A4, HOXB13, H2BC9, DYDC1, FIBCD1, SLC44A4, C11orf87, AUNIP, TPPP2, ANGPTL1, POU4F1, MAGEA10, APOB, IRX6, GRIA4, SLC1A1, TEX55, TMPRSS6, CCL28, SVOP, LRG1, ABCB5, ACTL6B, GABRQ, CXCL11, RHBDL1, GPR146, MYO3B, BNIP5, SLC36A2, SCN11A, KIF2C, SHISA9, CLDN25, DENND2A, LIX1, RUNDC3A, SLC4A1, C1orf105, PSAPL1, ALDH2, SLC35G2, S100A7A, CEBPA, MYBL1, PFKFB1, ALDH1L1, NTF4, CLXN, CD36, ABCA10, FGG, KNCN, SPOCD1, CENPU, CEMIP, INMT, CDKN3, WASF3, SLC15A1, CRISP3, NDC80, XIRP1, PRAME, PRRT4, TMTC1, FAT2, MAGEA11, FUT7, CLDN9, CASP12, ITPRIPL1, CREB3L1, FFAR3, TIGD3, C1orf94, LGALS9B, ANGPTL8, FABP9, FOXD3, CACNA1B, RDH5, CELF3, GPR6, SSX1, SFRP1, MSMB, SPDYC, TMEM190, ADM2, FOXJ1, APOLD1, HSD17B6, MAGEC2, CFAP65, SYT13, GNG2, TUBA3D, KCNJ6, CLEC3B, H2BC21, PADI6, DIO1, CT83, NAT16, STARD10, DST, MGLL, OR52E6, ARHGAP11A, XKR7, SMIM22, PPP2R2C, ESR2, DEFB132, KCNJ3, LTB, RUMY2, MGARP, SRPK3, DEPDC1, S100A8, HRH3, HBA1, SIK2, H2BC26, HCAR2, IL6, H1-5, ZNF280A, ZMYND10, CAMP, SYNM, MAEL, LIN28B, CCDC78, APOBEC1, H2BC17, PKDCC, ACKR1, SLC16A6, DNAAF6, IGSF10, ACOD1, CBX2, TCEAL5, MAB21L1, HBB, TNNI3, PTH1R, FHL1, PLAAT5, MKI67, FAM110D, RBP4, KCNH1, FFAR4, CNGA2, EGR1, MAGEA9, OXTR, LKAAEAR1, TACC3, TCL1B, SLC7A5, FGF2, KLHL30, PRRG3, APOA2, OSTN, KCNA1, ADAMTS14, TTK, RECQL4, LCN6, GRM4, GPC3, CCDC83, GNGT1, CAV1, CNTN5, CLPS, KISS1R, H2AC16, ACVR1C, RDH16, NT5DC4, PCK1, C8orf88, RGS7BP, PAGE5, IL19, TRPA1, MRAP, LRRTM2, AOC2, RIMS2, IFI6, CACNA1H, RTP3, LRRC2, HCN2, CLPSL2, ACTL8, RBP7, CDC20, PDE1C, SLC16A3, SLITRK6, NGB, ANGPT4, ORM1, ARTN, PSCA, ZBED2, CLRN1, CRYAB, TYRP1, WFDC13, PPARG, TGM3, ENTHD1, KCNA2, SLC14A2, IL20, CENPM, OTOR, KL, TFF3, METRN, S100A9, KRT34, TNS1, CRYBA2, H4C9, CTHRC1, MS4A8, CDCA5, OGN, CXCL2, FOXA3, MS4A15, SLC22A3, PLAC9, PCLAF

Column: aging-13-202285-s009.xlsx-lncRNA-RBP-mRNA_network_edges-RBP
Caption: TIAL1, eIF4AIII, PTB, FUS, ZC3H7B, and DGCR8 in the lncRNA-RBP-mRNA network (Figure 4A, 4B, **Supplementary Table 8**)
Genes (8): UPF1, ZC3H7B, TIAL1, EIF4A3, FUS, U2AF2, DGCR8, PTBP1

Column: aging-13-202285-s008.xlsx-lncRNA-RBP-mRNA_network_edges-Gene
Caption: ceRNA network consisted of 15 DElncRNAs, 57 DEmiRNAs, and 11 DEmRNAs (Supplementary Figure 2A, **Supplementary Table 7**)
Genes (157): PYY, C20orf204, KCNK15, WFDC6, CLGN, PEX5L, TUBA3C, ARNT2, SYT1, CCDC83, TPRN, SYT13, STARD10, LRRC31, ZDHHC22, TMEM82, PTK6, NBPF6, HSH2D, FSIP1, KCNJ3, DHRS2, KRT31, TFF3, PRR15, BCAS4, LRRC24, SLC30A8, DIO1, LRRC46, LCN12, BMPR1B, TMEM145, NXPH1, FAM135B, AKR7A3, SLC16A6, DOK7, METRN, LRG1, HOXB1, CALY, SLITRK6, AMZ1, MUC1, KIFC2, SYT9, FBXL16, TNNI3, CALHM1, SRMS, AGR2, ROBO2, CYP2A7, DEGS2, DNASE1L2, RET, CRABP2, SERPINA12, GNG3, FGFR3, LRFN2, CPB1, KRT37, TNNT1, KLHL1, RAB26, CREB3L1, HTR1E, ZG16B, DNAJC12, CDH7, NAT1, RIMS4, AMH, RAMP1, KISS1R, ADAMTS19, KCNE4, CST5, F7, NBPF4, RHPN1, CCNP, KCNF1, TMPRSS6, EMX1, CAPN9, CFAP65, SLC44A4, FGD3, SSTR2, LGALS9C, UNC5A, TSPAN1, RHBDL1, GHRH, CGA, TRH, SBK2, EEF1A2, IL20, ENTPD8, ODAD3, VSTM2A, KCNH1, ZMYND10, NELL2, PIERCE1, AJM1, SHISA9, SPINK4, HS6ST3, CFB, GP2, COX6C, CACNG4, KCNK16, SLC7A13, HAGHL, GDF15, MAPK15, TESMIN, SPEF1, FIMP1, GPRC5A, GPR139, CACNA1H, CST9, S100G, CLRN1, CCDC78, SLC6A4, TLCD3B, OTOR, MYOG, TGM3, PARD6B, PAX2, TNFRSF18, HPN, CYP21A2, CEACAM6, C19orf33, FOXH1, NKAIN1, GRIA2, GRM4, EIF4E1B, MYT1, BCAS1, INSYN2A, CYP2B6, PGLYRP2, CACNG1, MAPK8IP2, SEZ6L

Column: aging-13-202285-s008.xlsx-lncRNA-RBP-mRNA_network_edges-RBP
Caption: ceRNA network consisted of 15 DElncRNAs, 57 DEmiRNAs, and 11 DEmRNAs (Supplementary Figure 2A, **Supplementary Table 7**)
Genes (26): SRSF1, MOV10, EWSR1, EIF4A3, IGF2BP2, ZC3H7B, PUM2, IGF2BP1, U2AF2, IGF2BP3, DGCR8, FUS, TIA1, ALKBH5, CAPRIN1, FXR2, TAF15, QKI, UPF1, TIAL1, PTBP1, LIN28A, FMR1, FXR1, TNRC6A, LIN28B

Column: aging-13-202285-s008.xlsx-lncRNA-RBP-mRNA_network_nodes-Gene
Caption: ceRNA network consisted of 15 DElncRNAs, 57 DEmiRNAs, and 11 DEmRNAs (Supplementary Figure 2A, **Supplementary Table 7**)
Genes (183): NBPF4, SLITRK6, CST9, TNNT1, LGALS9C, DNAJC12, S100G, SPEF1, KRT31, IGF2BP1, FSIP1, IGF2BP2, GRM4, SHISA9, PGLYRP2, AMH, LRG1, KRT37, MAPK15, IL20, TSPAN1, AJM1, RHPN1, RIMS4, KCNJ3, EEF1A2, CYP2A7, CDH7, METRN, TAF15, TMEM145, SRSF1, TLCD3B, LRFN2, SYT13, ENTPD8, SLC7A13, PYY, LCN12, ALKBH5, UNC5A, F7, TUBA3C, SPINK4, PUM2, RET, ROBO2, TMPRSS6, FXR1, LIN28B, MAPK8IP2, CRABP2, GNG3, FGD3, ZC3H7B, ZG16B, SLC44A4, TIA1, SSTR2, LIN28A, SERPINA12, MOV10, SBK2, TIAL1, BCAS1, RAMP1, KCNE4, CCNP, CLRN1, FGFR3, CCDC83, EWSR1, NBPF6, COX6C, EIF4E1B, SLC6A4, C19orf33, HPN, CLGN, ADAMTS19, PARD6B, SYT1, LRRC31, CACNA1H, DIO1, NELL2, FAM135B, ZMYND10, FXR2, HAGHL, QKI, CACNG1, TRH, FBXL16, TPRN, KCNF1, CFB, CALHM1, KCNK15, KCNK16, INSYN2A, KISS1R, WFDC6, TFF3, GRIA2, TNRC6A, AMZ1, MUC1, SRMS, KCNH1, KIFC2, SLC16A6, ZDHHC22, CEACAM6, DHRS2, RAB26, TNFRSF18, GPRC5A, DOK7, FOXH1, BCAS4, CYP21A2, GDF15, CACNG4, CFAP65, GHRH, CYP2B6, PAX2, BMPR1B, IGF2BP3, CALY, EIF4A3, PRR15, HS6ST3, RHBDL1, CGA, PIERCE1, FMR1, U2AF2, DGCR8, SEZ6L, HOXB1, NKAIN1, NXPH1, TESMIN, FUS, CAPN9, KLHL1, DNASE1L2, HSH2D, ODAD3, GP2, MYOG, TGM3, CAPRIN1, CREB3L1, PTK6, PTBP1, OTOR, ARNT2, GPR139, SLC30A8, UPF1, AKR7A3, CCDC78, FIMP1, MYT1, LRRC24, STARD10, CST5, EMX1, NAT1, VSTM2A, TNNI3, DEGS2, AGR2, SYT9, PEX5L, TMEM82, LRRC46, C20orf204, CPB1, HTR1E
